Gene lists read by software from the paper's tables and supplementary files (Rummagene). Names were converted to human gene symbols, whatever the organism studied; row order is not kept.

Genes (221): PRKAB2, SLC6A9, TNFAIP3, SLC38A2, ECM2, TMT1B, MOSPD1, UPP1, IRF8, JUN, BIRC3, HSPA1B, NFKB2, RASL11A, DNAJB9, RPS6KA5, GINS2, DHCR24, EBPL, NEURL3, ISG20, GLS, DUSP4, CYP1A1, FGFR3, ANKRD36B, TFF1, TNFRSF12A, MRPL52, PCCA, CXCL8, SPRR2D, CTH, GPRC5A, ATF3, WIPI1, KLHL24, DDIT3, WDR77, ERP27, TRIB3, SRM, HMGCS1, LCN2, GPSM1, DPYSL3, IL24, RELB, KDM6B, AKNA, MAT2A, PSG11, TMEM80, IL32, BHLHE40, BIK, IL20RB, GPX2, PCK2, DDIT4, EGR1, ARHGDIB, INSIG1, PRPH, CHIC2, SCARB1, PTPRH, DBP, PLA2G4C, REG4, FDFT1, S100A3, FKBP4, TRIB1, MMP10, SH2B3, INHBE, IL17RB, SLC19A1, NPAS1, TES, RBCK1, SOX4, KCNIP4, HPDL, GADD45A, ANKRD37, FGFBP1, RNF39, MLEC, LRP8, SPRR2A, HBEGF, SDF2L1, IFRD1, LPCAT1, ITGA2, UBR4, FOSB, H1-10, SRSF2, RASGRP3, ADM2, RENBP, GCNT3, PSME3, RASIP1, TM4SF1, BRSK1, TNFRSF9, PER2, MYEOV, SQLE, PRF1, S100P, SPINK1, STEAP3, GEMIN4, SESN2, CDC42EP2, SRRT, CSRNP1, PHLDB2, GFPT1, COPS7B, EDN1, KIF21B, ULK1, ETS1, FAM24B, IDI1, NOCT, SLC7A8, GTPBP2, PPP1R15A, SRSF6, CDKN2B, KLF6, SPRR2F, SLC7A11, HLA-B, CNTNAP2, MYH13, SQSTM1, KLF9, PSPH, SULT2B1, CSF2RA, PAGE4, IL23A, ADGRG1, ITPKA, ATF5, NPPB, ELL2, CEBPB, FLNC, CTTN, FCMR, COL16A1, TXNIP, RIOK3, SLC1A4, SLC1A3, PARP8, TMEM50B, GRB10, SPRR2E, PTDSS1, CXCL2, MAP1LC3B, DUSP1, BTG1, WARS1, SLFN5, GATM, HSPH1, TSC22D1, SERPINB2, DUT, DHCR7, ERRFI1, MKNK2, SLC29A1, PPM1M, RIT1, POLE2, LAMP3, HSPB1, HSPA5, EARS2, GDF15, ID3, PIM1, LGALS7, ANGPT2, SLC16A4, NUPR1, NEDD9, PHLDA1, KLF4, HKDC1, CRELD2, SNCAIP, NCOA7, SDC1, SLC3A2, GAMT, HSPA8, HSPA2, PCDH7, PMAIP1, SLC12A2, MYH4, SERPINB8, ASNS, MOCOS, RPL29, CARS1, ARHGEF2, GABARAPL1
Column: 1471-2180-12-9-S2.TXT--Gene_Symbol
Caption: most differentially expressed genes, lesser expressed genes were filtered out. A cutoff level at log**2**  Additional file 2Table S2. The list of genes that showed significant log2 fold change > 1.5 in H. pylori exposed AGS cells at no less than 1 time point (p < 0.05)  Click here for file

Paper: PMC3292955
